Paper: PMC12219373
Source: Rummagene, which extracts columns of genes from supplementary tables. Genes are given as human symbols even where the study used another organism, and not in the table's order.

Column: mmc2.pdf-6-Metallo-_proteases
Genes (8): CXCL12, CXCL8, EREG, INHA, MIF, MMP3, MMP9, PGF

Column: mmc2.pdf-7-Metallo-_proteases
Genes (45): AREG, BMP2, BMP6, CCL2, CCL20, CCL24, CCL5, CCL7, CCL8, CD55, CSF1, CXCL1, CXCL10, CXCL2, CXCL3, CXCL8, DKK1, EREG, FGF1, FGF2, FGF7, GEM, HGF, IGF1, IGFBP7, IL15, IL1A, IL1B, IL6, IL7, INHA, IQGAP2, KITLG, MMP1, MMP10, MMP2, MMP3, NRG1, PLAT, PLAU, SPX, VEGFA, VEGFC, VGF, WNT16

Column: mmc2.pdf-7-Metallo-_proteases_1
Genes (52): ANGPT1, BMP2, CCL2, CCL20, CCL24, CCL26, CCL7, CCL8, CSF1, CSF2, CST4, CXCL1, CXCL10, CXCL3, CXCL8, CXCR2, DKK1, EDN1, EREG, ETS2, FGF1, FGF7, GEM, HGF, IGF1, IGFBP2, IGFBP3, IL15, IL18, IL1A, IL1B, IL6, IL7, INHA, IQGAP2, KITLG, LCP1, MMP1, MMP10, MMP2, MMP3, MMP9, PLAT, PLAU, RPS6KA5, SPP1, SPX, TIMP2, VEGFA, VEGFC, VGF, WNT16

Column: mmc2.pdf-8-ases
Genes (49): AREG, BMP2, BMP6, CCL2, CCL20, CCL24, CCL5, CCL7, CCL8, CD55, CSF1, CXCL1, CXCL10, CXCL2, CXCL3, CXCL8, DKK1, EREG, FGF1, FGF2, FGF7, GEM, HGF, IGF1, IGFBP2, IGFBP4, IGFBP7, IL15, IL1A, IL1B, IL6, IL7, INHA, IQGAP2, KITLG, MMP1, MMP10, MMP2, MMP3, NRG1, PLAT, PLAU, SERPINE1, SPX, TIMP2, VEGFA, VEGFC, VGF, WNT16

Column: mmc2.pdf-8-Metallo-_proteases
Genes (59): ANGPT1, BMP2, CCL2, CCL20, CCL24, CCL26, CCL7, CCL8, CSF1, CSF2, CSF2RB, CST4, CXCL1, CXCL10, CXCL3, CXCL8, CXCR2, DKK1, EDN1, EGF, EGFR, EREG, ETS2, FGF1, FGF7, GEM, HGF, IGF1, IGFBP2, IGFBP3, IL15, IL18, IL1A, IL1B, IL6, IL7, INHA, IQGAP2, ITGA2, KITLG, LCP1, MMP1, MMP10, MMP2, MMP3, MMP9, PLAT, PLAU, PLAUR, PTGER2, RPS6KA5, SPP1, SPX, TIMP2, TNFRSF11B, VEGFA, VEGFC, VGF, WNT16
